Source: Rummagene, which extracts columns of genes from supplementary tables. Genes are given as human symbols even where the study used another organism, and not in the table's order.

Genes (5): ABCA7, ADAMTS4, CLU, COBL, TOMM40
Column: ijms-20-03730.nxml--Locus

Paper: PMC6695669
